Paper: PMC8561731
Gene lists read by software from the paper's tables and supplementary files (Rummagene). Names were converted to human gene symbols, whatever the organism studied; row order is not kept.

Column: DataSheet_1.docx-1-Unnamed_0
Caption: amplification of CCNA2 genome regions containing a putative CDCA7 binding site are listed in **Table S1**  Click here for additional data file
Genes (5): CCNA2, CCND1, CCNE1, CDCA7, GAPDH
